Paper: PMC6257365
Gene lists read by software from the paper's tables and supplementary files (Rummagene). Names were converted to human gene symbols, whatever the organism studied; row order is not kept.

Column: ndt-14-3219.nxml--DEmRNAs
Caption: 4, LOC105379392-ANK1, and LOC101928100-KLRK1/KLRD1 interactions were identified DElncRNAs nearby targeted DEmRNA pairs in PD (**Table 3**)  Nearby targeted DEmRNAs of DElncRNAs between PD and normal controlsSymbolSERINC5EPHA1FAM131BBTN3A1BTN3A2KRT1KRT72KRT73LEF1JAKMIP2CCL4KLRD1KLRC4KLRK1PI3SLPICX3CR1TTC9FCRL6SRXN1CST7COL9A3CD55AGAP1LGALSLTREML4TREML1TSTA3EOMESFHITHIVEP3STILTAL1ANK1SIRPGAKIP1
Genes (20): APOBEC3B, C1orf21, COL6A2, ELAPOR1, ERBB2, FGFBP2, FKBP8, GNG11, GNLY, GZMB, GZMH, IL6ST, KRT73, LOC102723750, LRRN3, MYL4, NINL, PRSS23, TMEM158, XK

Column: ndt-14-3219.nxml--Unnamed_3
Genes (36): AGAP1, AKIP1, ANK1, BTN3A1, BTN3A2, CCL4, CD55, COL9A3, CST7, CX3CR1, EOMES, EPHA1, FAM131B, FCRL6, FHIT, GFUS, HIVEP3, JAKMIP2, KLRC4, KLRD1, KLRK1, KRT1, KRT72, KRT73, LEF1, LGALSL, PI3, SERINC5, SIRPG, SLPI, SRXN1, STIL, TAL1, TREML1, TREML4, TTC9
